Paper: PMC12187455
Gene lists read by software from the paper's tables and supplementary files (Rummagene). Names were converted to human gene symbols, whatever the organism studied; row order is not kept.

Column: noaf007_suppl_supplementary_table_s4.xlsx-S4A_-_Targeted_panel-Unnamed_3
Genes (736): TERT, COL3A1, RUNX1, ZNF479, POU5F1, MET, MED12, MAPK1, CNTNAP2, CPEB3, NCOA2, ATRX, RPL5, MAPK8, IL6ST, HSP90AB1, VAV1, PAX3, FBLN2, MACC1, AXIN2, BCORL1, RHOH, FBXW7, CALR, BCL9L, SLC45A3, BCL7A, PLAG1, TEC, CD74, TNC, SRC, SETDB1, BCOR, SIRPA, CAMTA1, NRAS, RAD17, HNRNPA2B1, TPM3, KTN1, LEF1, DDX3X, ERBB2, CLTC, ARHGEF10, STAG2, NTHL1, KEAP1, PLCG1, IKBKB, ACSL3, TFRC, LHFPL6, ROS1, ATIC, CYP2C8, NSD1, CBFB, HOXD13, GMPS, BMP5, NFKB2, ROBO2, CHCHD7, PRPF40B, FBXO11, FEN1, ZFHX3, ID3, MYCN, TPR, TCF7L2, ITK, CEP89, FOXR1, SPOP, TPM4, FOXO1, RMI2, MYH9, KMT2C, PTPRD, NR4A3, RPL10, CCNC, TRIM33, MLH3, SMARCB1, PTPRC, PDGFRB, UBR5, SFRP4, ASXL2, GRM3, KDM5C, ERBB4, ATR, AFF1, ELF4, ZCCHC8, NOTCH2, KNL1, SMARCD1, KRAS, USP6, TBX3, FOXA1, SNX29, RET, TGFBR2, NTRK1, IL21R, MAP2K4, SMAD4, ECT2L, ARNT, SET, U2AF1, STIL, P2RY8, CDK4, PPM1D, MEN1, FAT4, DNM2, BRIP1, IRS4, PMS2, SH2B3, PRF1, TFEB, PTEN, HIP1, LMNA, SHTN1, TAL1, PCM1, JAZF1, SPECC1, IKZF1, ETV6, MAP2K2, ELN, CDH11, PTK6, TP53, CARS1, CLIP1, MITF, KAT7, SETD1B, CDKN2A, TSC2, CCR7, HNF1A, CUX1, NFIC, TBL1XR1, S100A7, MLH1, SDHAF2, NUP214, CDH1, PWWP2A, SMAD3, PRCC, CNTRL, EZR, POLE, ZNF429, WDCP, HEY1, SRSF2, FANCA, FEV, SUZ12, PBRM1, PSIP1, TSHR, VHL, LAMC2, IDH2, TAF15, KLF6, CBFA2T3, PIK3CB, PRDM16, APOBEC3B, NCOA1, DROSHA, PPP2R1A, PDGFB, IFNG, RELA, MUC1, USP44, PTCH1, CTNND2, CDKN2B, OLIG2, JAK2, EPAS1, BUB1B, LARP4B, AKT3, SMARCA4, RAP1GDS1, GNA11, ETV5, BLM, CD79B, GRIN2A, MDM4, ACVR2A, TMPRSS2, MAF, RSPO2, SOCS1, EXT1, RAF1, PAX5, PROM1, NBEA, ARHGEF10L, PATZ1, LCK, RGS7, PRKAR1A, MUC4, KAT6B, CD274, MDM2, FUBP1, ZNRF3, ELF3, DNMT3A, BRD3, ACKR3, GATA1, STAT5B, CHEK2, GATA3, FGFR2, LIFR, CASP8, BCL10, BRD4, MSH2, NOTCH1, NCKIPSD, ELL, MSH6, MYBL1, CHD4, FHIT, CD209, MAP3K1, PHF6, STAT6, KIT, BARD1, FLT3, GPHN, BCL3, DEK, B2M, NSD2, HLF, ASXL1, PTPN6, MYCL, DCAF12L2, CUL3, ARID1B, ARID1A, ABI1, NACA, NUP98, IGF1R, KDSR, TENT5C, CTNNB1, EPS15, PDCD1LG2, THRAP3, TRRAP, PDGFRA, MAML2, ESR1, MPL, CSMD3, FOXO3, KIAA1549, PRKACA, MRTFA, CHD2, EXT2, SDHC, LATS1, BRCA1, TLX1, NF1, CDX2, DNAJB1, SS18L1, LMO2, CNOT3, SND1, CRTC1, BAP1, DICER1, SUFU, RNF43, MAP2K1, PRDM2, CARD11, PAFAH1B2, PALB2, BTG1, MSH3, FNBP1, XPO1, NPM1, CENPF, CEBPA, RABEP1, NONO, HOXA13, QKI, PPP6C, CANT1, TNFAIP3, EGFR, AKAP9, POT1, KMT2A, ITGAV, KIF5B, TRIP11, MSI2, ZNF521, AMER1, MLLT10, XPC, CIITA, NBN, PTPN11, FOXO4, TLX3, BTK, ATF1, PDE4DIP, BUB1, NFKBIE, XPA, CASP3, SEMA4A, WT1, KAT6A, ZNF331, GPC3, RAC1, DCC, A1CF, H3-3A, USP8, EWSR1, GOPC, LEPROTL1, RANBP2, HERPUD1, RPS20, CCND2, ARAF, ERCC2, SOX10, TRIM27, HLA-A, YWHAE, HIF1A, TCF12, FAM47C, PTPRK, CSF3R, ABL1, SMC1A, GOLGA5, SYK, APC, DUX4, PHOX2B, MB21D2, NTRK3, TOP2A, FGFR4, SDC4, TCEA1, TCL1A, MTCP1, SKI, WRN, SH3GL1, IRF4, FH, DDX10, SBDS, RB1, SMO, CDKN2C, GNAQ, ARHGAP26, NIN, ALK, EED, HMGA2, IL2, LMO1, ATP2B3, MGMT, MLLT6, NDRG1, N4BP2, TFG, DDX1, RGPD3, SSX4, CBLB, CDK6, BMPR1A, TOP1, PCBP1, SALL4, RPN1, MECOM, MYOD1, ABL2, HGF, HSP90AA1, KMT2D, KLF4, IGFBP2, KNSTRN, RARA, PTPN13, FIP1L1, SFPQ, ERCC5, ACSL6, HMGA1, MAX, CD28, FLCN, H4C9, FANCE, WNK2, BCLAF1, ZRSR2, DDB2, ETV4, GLI1, PRRX1, ARID2, WNT1, DAXX, RBM15, CLP1, HOXD11, AXIN1, SF3B1, CDKN1B, CXCR4, STK11, EPHA7, LATS2, RHOA, LSM14A, NF2, BIRC3, TET1, CSF1R, MYB, SOX21, SDHD, HES1, CCDC6, CRNKL1, TRIM24, FKBP9, MLLT11, HOXA9, ALDH2, CBL, CDKN1A, LRP1B, GPC5, PML, MNX1, CASP9, CD79A, MYC, NUTM1, CREB1, CRLF2, CYLD, FAS, AKT1, TRAF7, TP63, SSX1, RPL22, PBX1, LPP, RFWD3, ETV1, ANK1, AFDN, POLD1, PREX2, ARHGAP5, CHIC2, PABPC1, KCNJ5, REL, NAB2, FOXL2, BCL11B, CYSLTR2, JUN, CEP43, BIRC6, WWTR1, TSC1, NUTM2A, ETNK1, HOXC13, NFIB, SOX2, SRGAP3, ERG, PIK3CA, SPEN, PRDM1, ASPSCR1, IL7R, MUTYH, GATA2, TFPT, CHST11, ZNF384, FCRL4, RSPO3, EIF4A2, CREB3L2, MLLT1, CNBP, MLF1, CCNE1, BCL6, ELK4, POLQ, EPHB2, DDIT3, STAG1, IDH1, ERCC3, GNAS, SMARCE1, CREB3L1, SGK1, TNFRSF14, TNFRSF17, CCR4, MAP3K13, VTI1A, EP300, NFE2L2, BRCA2, BCL11A, STRN, ZBTB16, CTNND1, DDX5, SLC67A1, BCL2L12, EML4, SIX1, EIF1AX, PTPRT, TCF3, H3-3B, LYL1, RAD21, NUMA1, FLT4, AFF3, YBX1, PAX7, CCND3, FGFR3, NCOA4, NT5C2, HRAS, CDH10, ATM, SDHA, CCND1, ZMYM2, NUTM2B, FAM135B, DDR2, BAZ1A, ERCC4, DGCR8, CTNNA2, BCL9, RUNX1T1, SDHB, CDK12, FLNA, FAT1, BCL2, KDR, CACNA1D, TET2, FES, MYH11, ERC1, RBM10, HOOK3, RALGDS, CNBD1, KDM6A, EPHA3, NRG1, PIM1, TMEM127, FAT3, WIF1, FLI1, CIC, CTCF, PICALM, AKT2, CRTC3, SLC34A2, BCR, LASP1, POU2AF1, HOXC11, CCNB1IP1, MALT1, COL2A1, ZMYM3, LRIG3, PAX8, KDM5A, CREBBP, EPCAM, EIF3E, MN1, PMS1, PIK3R1, TAL2, FANCD2, JAK3, LCP1, SSX2, MYD88, ISX, COX6C, RASSF1, FSTL3, ACVR1, ERBB3, MAFB, FOXP1, PPFIBP1, FAN1, DDX6, NSD3, SETD2, MUC16, PTPRB, H3C2, JAK1, NCOR2, DCTN1, SRSF3, ATP1A1, IGLL1, ZEB1, ARHGEF12, BAX, COL1A1, AFF4, AR, FGFR1, FAM131B, SETBP1, MLLT3, NCOR1, MTOR, STAT3, RECQL4, POLG, MYO5A, NFATC2, CDC73, CBLC, EZH2, SMAD2, LZTR1, CLTCL1, FUS, PRKCB, IGF2BP2, OMD, FANCG, CDH17, RAD51B, FANCC, NKX2-1, WAS, MSN, FCGR2B, TFE3, TRIP13, FANCF, HOXA11, KLK2, EBF1, PPARG, BRAF, SIX2

Column: noaf007_suppl_supplementary_table_s4.xlsx-S4B_-_Variants-Unnamed_6
Genes (83): BCORL1, TRRAP, KMT2C, FAM47C, STAT3, ZNF479, UBR5, PML, RBM10, TP63, FLI1, THAP7, GATA3, PREX2, LRP1B, H3-3A, CYLD, TRIP11, NOTCH2, ELN, SHTN1, NCOR1, TP53, NFKB2, IL6ST, ZEB1, BCLAF1, PIK3R1, RPL22, MUC16, ATRX, FOXO4, ARID1A, ATP2B3, KDM5A, SIX2, DDX10, KMT2D, CCR4, HSP90AA1, TNC, TOP2A, JAZF1, VAV1, ERCC3, ITGB1BP2, RARA, KIAA1549, PTPN11, BRCA1, HEY1, NCOA1, KDM5C, MET, MECOM, CTNNA2, CSMD3, BRAF, SETD2, CDH1, LMNA, CRLF2, PIK3CA, FANCA, NRAS, ESR1, NOTCH1, MACC1, SKI, FOXP1, MLF1, CNTNAP2, NIN, GOLGA5, SS18L1, ABL2, MN1, MAML2, MED12, FOXR1, PSD, HSP90AB1, TCF3

Column: noaf007_suppl_supplementary_table_s4.xlsx-S4C_-_Filtered_Variants-Unnamed_6
Genes (37): CNTNAP2, CDH1, MN1, PTPN11, KIAA1549, FOXP1, KMT2C, KDM5C, GOLGA5, HSP90AA1, NRAS, TCF3, CSMD3, DDX10, ATP2B3, CTNNA2, BRAF, TP53, TOP2A, LRP1B, PIK3CA, H3-3A, FOXR1, ATRX, BRCA1, NIN, SETD2, TNC, MUC16, FOXO4, ZEB1, KDM5A, MED12, BCLAF1, MLF1, TRIP11, KMT2D

Column: noaf007_suppl_supplementary_table_s5.xlsx-S5B_Gene_lists_used_for_scoring-Supplementary_Table_S5B_Gene_lists_used_for_module_scoring
Genes (43): MCM2, CDC6, RPA2, UNG, BLM, CENPU, MSH2, RAD51AP1, GINS2, RAD51, MCM6, USP1, TIPIN, UHRF1, NASP, POLD3, E2F8, EXO1, MCM4, CASP8AP2, RRM2, FEN1, CDC45, BRIP1, CCNE2, PRIM1, UBR7, CHAF1B, POLA1, RFC2, SLBP, DSCC1, GMNN, WDR76, PCNA, ATAD2, CLSPN, MCM5, DTL, TYMS, RRM1, CDCA7, HELLS

Column: noaf007_suppl_supplementary_table_s5.xlsx-S5B_Gene_lists_used_for_scoring-Unnamed_1
Genes (54): CENPE, KIF23, DLGAP5, CKS1B, CDCA3, CTCF, CBX5, CKS2, PIMREG, ECT2, AURKB, UBE2C, CDC20, TACC3, NCAPD2, TMPO, NDC80, JPT1, KIF11, CDCA8, BIRC5, ANLN, RANGAP1, GAS2L3, CDCA2, CENPF, BUB1, NEK2, HMGB2, NUSAP1, PSRC1, CDC25C, HJURP, TPX2, KIF2C, GTSE1, HMMR, CKAP5, MKI67, LBR, TOP2A, CENPA, SMC4, NUF2, CCNB2, TTK, TUBB4B, CDK1, AURKA, ANP32E, CKAP2L, KIF20B, G2E3, CKAP2

Column: noaf007_suppl_supplementary_table_s5.xlsx-S5B_Gene_lists_used_for_scoring-Unnamed_2
Genes (97): RRM2, RRM1, CCNB2, KIF20B, CHAF1B, DSCC1, TMPO, PSRC1, CDCA3, TTK, BLM, NUSAP1, CDC6, TACC3, E2F8, CDCA8, UBR7, PRIM1, USP1, RAD51AP1, HELLS, CDC20, KIF11, BUB1, WDR76, MSH2, UNG, POLD3, POLA1, CDCA2, ATAD2, MCM5, RFC2, G2E3, NEK2, KIF2C, ECT2, UHRF1, CKAP2L, MCM6, PCNA, EXO1, NDC80, DLGAP5, FEN1, GAS2L3, CKAP2, CENPA, CDCA7, CKS1B, HMMR, RPA2, TIPIN, CKAP5, HMGB2, RAD51, ANLN, CDC45, PIMREG, CENPU, NASP, JPT1, MCM4, UBE2C, NUF2, NCAPD2, CTCF, TOP2A, AURKA, CASP8AP2, BRIP1, CCNE2, CDK1, AURKB, CENPE, CBX5, MCM2, TPX2, GTSE1, GINS2, GMNN, CLSPN, CKS2, TYMS, CENPF, TUBB4B, MKI67, BIRC5, CDC25C, RANGAP1, SLBP, ANP32E, SMC4, DTL, KIF23, HJURP, LBR

Column: noaf007_suppl_supplementary_table_s5.xlsx-S5B_Gene_lists_used_for_scoring-Unnamed_3
Genes (54): HNRNPL, SRGAP2C, PTPRS, RAB42, ZNF793, AZGP1, C6orf62, AFMID, ASCL1, PABPC1, CORO1C, QPCTL, TFDP2, NEK5, SPDYE5, SET, TATDN3, PTMA, ZBTB8A, CCND2, HAPLN1, POU5F1, SOX4, MBOAT1, RBM6, NELL2, FBXO27, CAMK2N1, LRTOMT, STMN2, CD24, TIPE1, SPHKAP, ORC6, CHD7, SOX11, EGFR, LYZ, SOX2, TCF4, HNRNPH1, TRA2A, BAZ2B, FBLIM1, H3-3B, BOC, TOX3, NFIB, SPDYE1, EEF1A1, OPHN1, CCL5, EVI2A, EIF4B

Column: noaf007_suppl_supplementary_table_s5.xlsx-S5B_Gene_lists_used_for_scoring-Unnamed_4
Genes (47): DDT, GSTK1, CTDSP1, PRDM5, CRIM1, PTOV1, PHF1, GRB10, ZFP30, SMARCA2, IGF2R, CCND3, SELENBP1, PINK1, THRA, ULK2, CLSTN1, IL18, TEF, GABBR1, MAP1LC3A, EZH1, PIK3R1, DNAJB9, SELENOP, GABARAPL1, PDK1, NOP53, DICER1, EPHX1, FOXO3, CTSF, ZBTB20, NDRG2, PFDN5, DDX3Y, BCAS3, RPS14, ZYX, ITM2A, CHKB, FYN, BBS2, FHL1, GRINA, RNF167, IVD

Column: noaf007_suppl_supplementary_table_s5.xlsx-S5B_Gene_lists_used_for_scoring-Unnamed_5
Genes (21): CCNB1, SLC25A5, H2AZ1, BIRC5, PCNA, CYCS, IDH3A, RRM2, MTCH2, HAT1, DDX39A, HADHB, PGK1, TOP2A, CAPZA1, MCM4, KPNA2, CCNA2, CCNE2, SGO1, ANLN

Column: noaf007_suppl_supplementary_table_s5.xlsx-S5B_Gene_lists_used_for_scoring-Unnamed_6
Genes (30): LIG1, MCM4, HMGB2, GMNN, TOP2A, UBE2T, MAD2L1, PCLAF, PBK, MCM5, RAD51AP1, PKMYT1, TYMS, CENPU, DTL, PCNA, DUT, FEN1, ZWINT, MCM2, DHFR, CENPK, RRM2, EXO1, HELLS, FANCI, TK1, SMC4, CDK1, CENPM

Column: noaf007_suppl_supplementary_table_s5.xlsx-S5B_Gene_lists_used_for_scoring-Unnamed_7
Genes (30): UBE2C, CCNB1, SPAG5, NUSAP1, RACGAP1, TYMS, CENPF, BUB1B, PTTG1, PCLAF, ZWINT, HMGB2, SMC4, CDKN3, RRM2, UBE2T, MAD2L1, PBK, TOP2A, BIRC5, CDC20, KPNA2, CDK1, TPX2, CKS2, CCNB2, NUF2, CENPU, PRC1, PIMREG

Column: noaf007_suppl_supplementary_table_s5.xlsx-S5B_Gene_lists_used_for_scoring-Unnamed_8
Genes (48): TPX2, ZWINT, FANCI, CENPK, RACGAP1, CENPF, TYMS, RAD51AP1, CENPM, RRM2, CCNB2, CDK1, UBE2C, GMNN, KPNA2, CENPU, MAD2L1, MCM5, CKS2, PIMREG, FEN1, DTL, PKMYT1, CCNB1, LIG1, CDC20, DUT, DHFR, CDKN3, PRC1, PCLAF, BUB1B, PBK, UBE2T, MCM4, HELLS, PTTG1, TOP2A, MCM2, SPAG5, SMC4, NUF2, HMGB2, PCNA, EXO1, TK1, NUSAP1, BIRC5

Column: noaf007_suppl_supplementary_table_s5.xlsx-S5B_Gene_lists_used_for_scoring-Unnamed_9
Genes (30): C4A, HEPN1, RASSF4, AGT, SPARC, ALDOC, ID3, EDNRB, CD99, SPARCL1, S1PR1, CCDC80, CLU, GFAP, CD44, AQP4, F3, IFI6, MLC1, LAMB2, APOE, CRYAB, TNC, GJA1, SLC1A3, PLTP, ATP1A2, EZR, S100A10, VIM

Column: noaf007_suppl_supplementary_table_s5.xlsx-S5B_Gene_lists_used_for_scoring-Unnamed_10
Genes (29): LTO1, CD63, VMP1, MYL12A, TAGLN2, OCIAD2, SLC2A3, CD59, LGALS1, CLU, MT2A, IL13RA2, S100A6, DDIT3, SQSTM1, TMSB10, S100A11, SPP1, S100A16, TIMP1, SCG2, LMNA, CAV1, S100A10, VIM, SPARCL1, EMP1, TNFRSF12A, GAP43

Column: noaf007_suppl_supplementary_table_s5.xlsx-S5B_Gene_lists_used_for_scoring-Unnamed_11
Genes (26): RPL17, CRABP1, PRAME, NR4A1, RPL38, RPS13, RPL27, RPS18, RPL22L1, BTG2, RPS4Y1, RPL36, RPS25, RPL36A, RPL26, RPL31, RPS17, RPS12, RPL34, PCP4, RPS14, RPL23, RPS21, RPS29, RPS27, RPL12

Column: noaf007_suppl_supplementary_table_s5.xlsx-S5B_Gene_lists_used_for_scoring-Unnamed_12
Genes (26): EGR1, CREB5, ID2, PRCP, GADD45B, DUSP10, EGFR, FOS, FOSB, MEST, KLF6, BTG2, JUN, ARC, CCN1, IRF1, NFKBIZ, IER2, RFX4, EGR2, ATF3, DUSP1, IFI16, DLL1, JUNB, ZFP36

Column: noaf007_suppl_supplementary_table_s5.xlsx-S5B_Gene_lists_used_for_scoring-Unnamed_13
Genes (29): CDK18, SIRT2, MOG, FYN, GNAI1, SGK1, NFASC, MBP, MAG, MPZL1, FAM13C, CNP, BCAS1, MYRF, FRMD4B, TF, ZNF488, BMPER, GPR17, APLP1, CLDN11, PTGDS, TUBB4A, PLP1, UGT8, SEMA4D, RGR, PLPPR1, DBNDD2

Column: noaf007_suppl_supplementary_table_s5.xlsx-S5B_Gene_lists_used_for_scoring-Unnamed_14
Genes (27): S100B, NKAIN4, APOD, RAMP1, CD9, PDGFRA, OLIG1, CST3, PLLP, TM4SF1, EPN2, ABHD2, NSG2, TRIO, COL9A1, PLPPR1, FABP7, GPR17, ACSF2, KLRC2, MT3, LHFPL3, CA10, HSPA1B, OMG, CHAD, TSPAN7

Column: noaf007_suppl_supplementary_table_s5.xlsx-S5B_Gene_lists_used_for_scoring-Unnamed_15
Genes (50): TOP2A, GMNN, CHEK1, DUT, CDK1, PCNA, MCM7, CDC45, H4C3, MCM2, FEN1, RAD51AP1, PKMYT1, HELLS, GGH, TMSB15A, NUSAP1, TK1, ZWINT, LIG1, CENPH, DHFR, ESCO2, CENPK, DTL, PBK, RAD51, EXO1, CDCA5, TYMS, DSN1, CENPU, MCM5, FANCD2, MAD2L1, CCNE2, KNTC1, RRM1, FANCI, MCM4, H2AZ1, SMC4, PCLAF, UBE2T, CDCA7, RNASEH2A, CENPM, MCM3, HMGB2, RRM2

Column: noaf007_suppl_supplementary_table_s5.xlsx-S5B_Gene_lists_used_for_scoring-Unnamed_16
Genes (50): KIF22, BUB1, UBE2C, CCNB2, KPNA2, CCNB1, CDK1, CKS1B, PTTG1, ZWINT, NUF2, NCAPG, NDC80, SMC4, PRC1, TUBA1B, H2AZ1, MKI67, HMGB2, PCLAF, TROAP, PCNA, MAD2L1, CENPF, ECT2, CDC20, UBE2T, RACGAP1, SGO1, KIF23, GMNN, CENPU, TOP2A, BIRC5, RRM2, PIMREG, SPAG5, BUB1B, KNSTRN, NUSAP1, FANCI, CKS2, TPX2, CDKN3, CCNA2, MELK, AURKB, TACC3, TYMS, PBK

Column: noaf007_suppl_supplementary_table_s5.xlsx-S5B_Gene_lists_used_for_scoring-Unnamed_17
Genes (83): DSN1, NDC80, RACGAP1, CDK1, CCNB2, LIG1, DUT, ECT2, KPNA2, CENPK, HELLS, MAD2L1, MCM2, TK1, SGO1, CENPM, CCNE2, MCM7, RRM2, CKS2, EXO1, RAD51, TROAP, TUBA1B, KIF23, SMC4, CENPH, FEN1, CENPU, AURKB, CDCA5, DHFR, H2AZ1, CCNB1, TACC3, NUF2, FANCD2, CCNA2, RRM1, RNASEH2A, CDC45, KNSTRN, ESCO2, RAD51AP1, PCNA, SPAG5, MCM3, MCM5, H4C3, UBE2C, CHEK1, CDC20, MELK, GGH, CDKN3, TMSB15A, CENPF, CKS1B, TYMS, CDCA7, MCM4, BUB1B, GMNN, FANCI, PTTG1, NCAPG, PBK, UBE2T, BIRC5, PCLAF, ZWINT, DTL, TOP2A, TPX2, PKMYT1, PIMREG, KIF22, PRC1, KNTC1, HMGB2, BUB1, MKI67, NUSAP1

Column: noaf007_suppl_supplementary_table_s5.xlsx-S5B_Gene_lists_used_for_scoring-Unnamed_18
Genes (49): C4B, SPARCL1, PBXIP1, ATP1B2, CD44, IFI6, CD99, HEY1, PRCP, CDC42EP4, CRYAB, GRAMD2B, SLC1A3, C4A, PMP22, CCDC80, MLC1, PLTP, ID4, S100A10, PON2, ALDOC, EZR, ATP1A2, NTRK2, GFAP, VIM, F3, MT2A, ZFP36, HOPX, EDNRB, ID3, AGT, RASSF4, APOE, PFKFB3, LAMB2, TNC, GLUD1, HEPN1, GADD45B, GJA1, CLU, SPARC, EFEMP1, AQP4, CST3, S1PR1

Column: noaf007_suppl_supplementary_table_s5.xlsx-S5B_Gene_lists_used_for_scoring-Unnamed_19
Genes (49): EIF5, PGK1, OCIAD2, SQSTM1, PAM, MRPS6, TMSB10, MYL12B, S100A6, VMP1, IL13RA2, EMP3, TNFRSF12A, CAV1, SLC2A3, ARL4C, SPARCL1, ANXA5, A2M, MT2A, TAGLN2, VIM, EMP1, S100A11, IGFBP3, MYL12A, CD59, ADM, SCG2, GAP43, LTO1, DDIT3, AGT, SPP1, TNC, S100A16, CLU, LMNA, CD63, CDKN1A, TIMP1, S100A10, TXNDC17, BCAT1, MTMR11, ANXA2, RGS17, ENO2, LGALS1

Column: noaf007_suppl_supplementary_table_s5.xlsx-S5B_Gene_lists_used_for_scoring-Unnamed_20
Genes (45): RPL35, RPS12, BTG2, RPL27, RPL6, POLR1D, RPLP2, RPS4Y1, EIF3M, RPS29, RPL27A, RPS17, RPS3, EEF1B2, RPL22L1, RPS5, RPL39, RPL36, RPS8, RPS6, RPL38, RPL23, RPL29, RPL32, RPL17, RPL4, RPS18, CRABP1, RPL31, PRAME, RPL11, RPS25, ETV1, RPS27, NR4A1, RPL26, RPS14, RPL10A, RPS23, RPL34, RPS21, PCP4, RPS13, RPL36A, RPL12

Column: noaf007_suppl_supplementary_table_s5.xlsx-S5B_Gene_lists_used_for_scoring-Unnamed_21
Genes (43): SRSF7, FOS, DUSP1, MEST, CCN1, PAX3, ID2, JUNB, PPP1R15A, ZFP36L1, ZFP36, HERPUD1, DNAJB1, RFX4, RGS2, IRF1, MYO10, JUN, HSPA1A, EGFR, NFKBIZ, BTG2, IQCN, KLF6, MATN2, ARC, DLL1, FOSB, GFPT2, EGR1, DUSP10, MEIS1, L3HYPDH, IFI16, ATF3, BAZ2B, OLIG1, IER2, CREB5, PRCP, GADD45B, DNAJB14, EGR2

Column: noaf007_suppl_supplementary_table_s5.xlsx-S5B_Gene_lists_used_for_scoring-Unnamed_22
Genes (47): MBP, TMEM63A, SGK1, MAG, ARHGAP5, ELOVL1, APLP1, PLPPR1, MAP4K5, SEMA4D, MPZL1, SEMA5B, TMTC4, GNAI1, EPB41L2, NFASC, ZNF488, CLDN11, CDK18, CNP, FRMD4B, BMPER, IGSF11, EVI2A, FGF12, DBNDD2, FAM13C, PLP1, BCAS1, GSN, FDFT1, TF, UGT8, PTGDS, ACAN, FYN, TUBB4A, SIRT2, TNS2, MOG, WASF1, GPR17, TNFRSF21, RGR, LGALS3BP, MYRF, RASGEF1B

Column: noaf007_suppl_supplementary_table_s5.xlsx-S5B_Gene_lists_used_for_scoring-Unnamed_23
Genes (45): GPRC5B, IFI6, NKAIN4, PLPPR1, EPN2, ABHD2, MPZL1, TM4SF1, GPR17, TSPAN7, GRB14, DUSP6, ETV5, CHAD, NSG2, CST3, KLRC2, COL9A1, HSPA1A, S100B, FABP7, RNF144A, PLPP3, MT3, OMG, RAMP1, HSPA1B, APOD, CA10, MGLL, TRIB2, PDE4B, CD82, PDGFRA, LHFPL3, CD9, ITM2A, SAT1, ACSF2, CHIC2, NEU4, OLIG1, PLEKHB1, TRIO, PLLP

Column: noaf007_suppl_supplementary_table_s5.xlsx-S5B_Gene_lists_used_for_scoring-Unnamed_24
Genes (50): TRIB3, BNIP3L, CA9, HILPDA, EPAS1, SLC39A14, ANXA2, LGALS3, SLC2A1, GBE1, NDRG1, HSPA9, P4HA1, HERPUD1, PFKP, PPP1R15A, NRN1, ATF3, AKAP12, SLC2A3, SQSTM1, BNIP3, LDHA, MT1X, PGK1, DNAJB9, GDF15, ENO2, ANGPTL4, ASNS, INSIG2, CDKN1A, XPOT, PLOD2, TRAM1, SLC6A6, VIM, GOLT1B, RPL21, HSPA5, WARS1, FTL, EGLN3, NAMPT, ERO1A, DDIT3, ADM, IGFBP3, UFM1, SERTAD1

Column: noaf007_suppl_supplementary_table_s5.xlsx-S5B_Gene_lists_used_for_scoring-Unnamed_25
Genes (50): S100A16, TNFRSF1A, TAGLN2, EFEMP1, S100A11, SOD2, C3, EMP1, IGFBP7, PLP2, MT1X, MT1E, MGP, C1S, NNMT, CLIC1, TUBA1C, APOE, NAMPT, CTSB, SERPING1, MT2A, RCAN1, EMP3, GJA1, LGALS1, ACTN1, CHI3L1, C1R, TCIM, VIM, CD44, SPP1, SERPINA3, S100A10, ANXA1, CLIC4, TIMP1, A2M, WWTR1, MGST1, LGALS3, NPC2, PRDX6, ANXA2, IFITM3, SERPINE1, GSN, FN1, GFPT2

Column: noaf007_suppl_supplementary_table_s5.xlsx-S5B_Gene_lists_used_for_scoring-Unnamed_26
Genes (39): TSPAN7, PMP2, SPARCL1, GPM6B, CST3, GFAP, RAMP1, S100B, S100A16, F3, TTYH1, BCAN, ANXA5, MT3, CLU, ATP1B2, PON2, SPARC, MLC1, ATP1A2, SLC1A3, TMT1B, AQP4, PMP22, FABP7, DBI, GATM, NDRG2, HEY1, RAB31, HOPX, PTPRZ1, PLTP, PLPP3, AGT, PCDHGC3, EDNRB, HEPN1, PRCP

Column: noaf007_suppl_supplementary_table_s5.xlsx-S5B_Gene_lists_used_for_scoring-Unnamed_27
Genes (49): NEU4, DBI, P2RX7, GPR37L1, SCRG1, LMF1, FABP5, TNS3, NLGN3, PLP1, SERINC5, RAB31, PLPPR1, VCAN, CA10, PCDHGC3, OLIG1, LHFPL3, PGRMC1, PLAAT1, FXYD6, GPR17, APOD, OMG, NKAIN4, FIBIN, PLLP, PSAT1, RTKN, PTPRZ1, TNR, CNTN1, GPM6B, CADM2, ALCAM, FGF12, PHYHIPL, LIMA1, PMP2, BCAN, TTYH1, THY1, SCD5, RNF13, CNP, EPB41L2, SIRT2, PACC1, BCAS1

Column: noaf007_suppl_supplementary_table_s5.xlsx-S5B_Gene_lists_used_for_scoring-Unnamed_28
Genes (50): MEST, NPPA, MAP2, SEZ6L, OLIG1, MYT1, DLL3, ADGRG1, FXYD6, TAGLN3, TCF12, ASCL1, BCAN, CHD7, LRRN1, PFN2, CD24, SOX11, LMF1, SOX4, SERINC5, HES6, ETV1, AMOTL2, MLLT11, ELMO1, GLCCI1, NEU4, BEX1, PTPRS, GRIK2, DCX, SHD, HIP1, DBN1, PCBP4, TNR, TUBB3, TSPAN13, JPT1, TUBA1A, NXPH1, STMN1, ELAVL4, SEZ6, DLL1, SCG3, ABAT, MARCKSL1, BTG2

Column: noaf007_suppl_supplementary_table_s5.xlsx-S5B_Gene_lists_used_for_scoring-Unnamed_29
Genes (45): STMN2, UCHL1, PKIA, SOX4, CD24, NSG2, SNAP25, NREP, ENO2, CD200, ELAVL4, STMN1, RND3, DDAH2, CRABP1, IGFBPL1, NSG1, SOX11, MLLT11, LBH, KIF5A, JPT1, DPYSL3, NFIB, DPYSL5, DCX, STMN4, GNG3, TUBB2A, PAK3, DYNC1I1, NDRG4, CEP170, BLCAP, TCF4, MAP1B, TAGLN3, RBFOX2, DLX5, TUBB3, NFIX, KIF5C, DBN1, FNBP1L, ATP1B1

Column: noaf007_suppl_supplementary_table_s5.xlsx-S5B_Gene_lists_used_for_scoring-Unnamed_30
Genes (29): MELK, TMEM106C, TK1, PCLAF, ASF1B, CKS1B, RNASEH2A, FEN1, GMNN, CDCA5, MCM3, MCM2, MCM7, CCNE2, PKMYT1, DUT, CENPM, PCNA, CDC45, RRM2, ZWINT, CENPU, H4C3, RAD51AP1, AURKB, MCM4, CENPK, RRM1, GINS2

Column: noaf007_suppl_supplementary_table_s5.xlsx-S5B_Gene_lists_used_for_scoring-Unnamed_31
Genes (45): SPAG5, CKAP2, KIF11, CCNB1, CCNB2, TUBB4B, REEP4, CDCA8, PSRC1, TUBA1C, CKAP2L, ANP32E, CDCA3, PLK1, KNSTRN, SMC4, FOXM1, TROAP, MXD3, KPNA2, CDC20, ECT2, TTK, ARHGAP11A, KIF4A, AURKA, NCAPD2, BUB1, CCNA2, BUB1B, CDC25B, TACC3, RANGAP1, MZT1, ARL6IP1, KIFC1, KIF2C, CENPF, H2AZ1, KIF20A, GPSM2, HMGB3, RACGAP1, OIP5, TMPO

Column: noaf007_suppl_supplementary_table_s5.xlsx-S5B_Gene_lists_used_for_scoring-Unnamed_32
Genes (74): MCM2, CCNA2, AURKB, SMC4, GPSM2, CENPU, ARHGAP11A, CDC20, REEP4, RANGAP1, KIF20A, CENPK, RRM2, KIF2C, BUB1B, TUBA1C, RRM1, MZT1, TACC3, CCNB2, H4C3, PCNA, KIF11, PLK1, NCAPD2, H2AZ1, DUT, TTK, MELK, CKAP2, CKAP2L, ANP32E, CENPM, GINS2, HMGB3, MCM3, CDC45, ZWINT, ECT2, TK1, TROAP, CDCA8, MXD3, CDC25B, FEN1, KPNA2, TMEM106C, MCM7, CKS1B, AURKA, BUB1, RAD51AP1, KIF4A, KIFC1, KNSTRN, CCNB1, GMNN, RACGAP1, RNASEH2A, PSRC1, CDCA3, SPAG5, PCLAF, TMPO, CENPF, FOXM1, CDCA5, TUBB4B, MCM4, ASF1B, PKMYT1, OIP5, CCNE2, ARL6IP1

Column: noaf007_suppl_supplementary_table_s5.xlsx-S5B_Gene_lists_used_for_scoring-Unnamed_33
Genes (50): NUSAP1, CCNB2, PCNA, CKS1B, RRM1, RACGAP1, GMNN, TK1, KIF11, CENPM, NUF2, TMSB15A, CDK1, PBK, H4C3, CDCA5, UBE2C, MCM7, PIMREG, TUBA1B, RNASEH2A, PRC1, HMGN2, PKMYT1, FEN1, H2AZ1, MCM2, TOP2A, BIRC5, PTTG1, CENPU, KIF22, CKS2, MAD2L1, AURKB, PCLAF, DUT, ZWINT, DTL, CDC20, KPNA2, TPX2, CCNA2, RRM2, UBE2T, HMGB2, CENPF, TYMS, FANCI, TMPO

Column: noaf007_suppl_supplementary_table_s5.xlsx-S5B_Gene_lists_used_for_scoring-Unnamed_34
Genes (50): PLP1, KANK1, CNP, PLXNB3, EPB41L2, BMPER, CADM1, MBP, UGT8, TNS3, WASF1, TUBB4A, E2F3, SEMA5B, PKP4, MOG, TNFRSF21, MPZL1, TSPAN15, PTGDS, SGK1, BCAS1, PSAT1, TF, LRRN3, GNAI1, FDFT1, TMTC4, TMOD1, ZNF488, PFN2, FYN, CLDN11, KIF21A, RAB33A, NFASC, SCRG1, IGSF11, RGR, PACC1, SEMA6D, BIN1, TNR, DYNLL1, DBNDD2, SIRT2, GPR17, APLP1, APCDD1, ARHGAP5

Column: noaf007_suppl_supplementary_table_s5.xlsx-S5B_Gene_lists_used_for_scoring-Unnamed_35
Genes (50): B2M, HLA-B, SPARCL1, GFAP, CCDC80, ATP1A2, SPON1, AQP4, TIMP3, PLTP, MLC1, APOE, PSAT1, HSPB8, CDC42EP4, HLA-C, GJA1, EDNRB, TTYH1, SLC1A3, CLU, TGFBI, GLUD1, TNC, DAAM2, AGT, ANOS1, ITM2C, NID1, ID4, CD99, VIM, SFRP2, ALDOC, S100A10, PBXIP1, S100A16, EZR, CXCR4, EEPD1, CST3, F3, CRYAB, BTBD17, SPARC, CD44, S1PR1, HEY1, ECRG4, PON2

Column: noaf007_suppl_supplementary_table_s5.xlsx-S5B_Gene_lists_used_for_scoring-Unnamed_36
Genes (18): CD24, ARC, NNAT, MFNG, KLRC2, BTG2, CCND1, EGR1, MEST, EGR2, FOS, PCP4, HES6, ASCL1, PDGFRA, ETV1, IER2, SEZ6L

Column: noaf007_suppl_supplementary_table_s5.xlsx-S5B_Gene_lists_used_for_scoring-Unnamed_37
Genes (49): APOD, NAV1, ABHD2, PDGFRA, GPM6A, ATP6AP2, SYT11, SLC1A2, LHFPL3, DPYSL2, ITM2B, CSPG4, PSAP, CNTN1, EPAS1, SPRY4, LRP1, NLGN3, EPN2, NXPH1, CA10, EDIL3, NSG2, LNX1, SEMA5A, CHL1, GRIA2, C3orf70, XYLT1, HLA-C, ITM2C, TRIB2, GPRC5B, COL9A1, SERPINE2, TNR, PLEKHB1, GNG7, TSPAN7, CHAD, SCG3, B3GNT7, CD9, ZCCHC24, ACSL3, PTPRZ1, BCAN, GPM6B, CST3
